Paper: PMC6031768
Gene lists read by software from the paper's tables and supplementary files (Rummagene). Names were converted to human gene symbols, whatever the organism studied; row order is not kept.

Column: APJCP-19-969.nxml--Gene_symbol
Caption: Schedule 1TOP2AGAPDHBIRC5CCNB2NDC80BUB1CDC20KIF11JUNCDCA8FOXM1KIF20ATTKCENPECENPFPBKTPX2KIF23NCAPGASPMMELKDLGAP5KIF15NEK2RRM2CEP55HMMRLRRK2KIAA0101NUF2EXO1MCM10PTTG1ANLNMCM4MMP9CDC25CHJURPMKI67NCAPHSHCBP1DEPDC1KIF14MND1SPC25STAT3FOSECT2RAD54LGTSE1ZWILCHshare nameCXCL12CCNFACTA2CDCA2KPNA2DCNTHBS1CDC25AITGB1HGFFAM83DE2F8SPP1TACC3
Genes (18): FOSB LTF ELF5 SLC6A2 MELK RRM2 RNFT2 TOP2A CCL20 CECR2 SFRP4 ASPM OGN MKI67 TRH ANGPTL1 IGH PCDH10

Column: APJCP-19-969.nxml--share_name
Genes (65): CDCA8 CDC25C NDC80 MMP9 LRRK2 TPX2 FOS ECT2 DEPDC1 HMMR CDCA2 NUF2 HJURP BUB1 KPNA2 MKI67 THBS1 KIF20A RRM2 DLGAP5 ANLN FOXM1 CDC20 KIF15 ZWILCH SHCBP1 KIF11 CEP55 E2F8 ITGB1 PTTG1 CDC25A EXO1 NCAPG TOP2A KIF23 PBK MCM10 GTSE1 HGF ASPM STAT3 TACC3 MELK TTK CXCL12 NEK2 CENPF KIF14 BIRC5 CCNF SACK1D MCM4 GAPDH RAD54L SPC25 PCLAF CENPE NCAPH CCNB2 SPP1 ACTA2 DCN JUN MND1
